Paper: PMC9500068
Source: Rummagene, which extracts columns of genes from supplementary tables. Genes are given as human symbols even where the study used another organism, and not in the table's order.

Column: 41420_2022_1171_MOESM4_ESM.docx-0-Gene
Caption: GAPDH was used as an endogenous control. The primer sequences are shown in Table S**3**  Supplementary Table 3
Genes (6): ARHGDIB CD274 GAPDH PLXNA2 SERPINA1 SPI1
